Gene lists read by software from the paper's tables and supplementary files (Rummagene). Names were converted to human gene symbols, whatever the organism studied; row order is not kept.

Genes (41): ATP13A1, BAD, BAK1, BAX, BBC3, BCL2A1, BCL2L1, BCL2L10, BCL2L11, BCL2L2, BID, BIK, BMF, BOK, MCL1, OR11A1, OR12D2, OR13A1, OR1G1, OR2C3, OR2H2, OR2M4, OR4D1, OR4F15, OR4F6, OR4K14, OR4K5, OR52I1, OR5K4, OR6C4, OR6C70, OR7C2, OR7G3, OR9A4, OR9K2, PMAIP1, THOC6, UBE2J2, UBE2K, WSB2, XIAP
Column: NIHMS1602677-supplement-1602677_Supp_Data6.xlsx-Read_counts-Unnamed_3; NIHMS1602677-supplement-1602677_Supp_Data6.xlsx-Read_counts-Unnamed_4
Caption: 26,082 unique constructs. We screened these combinations in OVCAR8 and A375 cells expressing enCas12a (**Supplementary Data 6**)

Genes (47): ARNT, BAK1, BAX, BCL2L1, BCL2L2, BRCA1, BRCA2, CD33, CD81, CUL3, EEF2, ELOF1, ERBB2, FAS, FBXO42, FOXA2, HNRNPU, HPRT1, HRAS, ICAM1, KPNB1, KRAS, MCL1, MED12, NF1, NF2, NFE2L2, NRAS, NUDT5, PAX8, PELP1, PEX10, PEX6, PIK3CA, PMAIP1, POLR1C, PSMA6, RNH1, RPS20, SF3B1, SLC25A28, SNRPD1, SOX10, STEAP3, TFRC, TNFSF10, YAP1
Column: NIHMS1602677-supplement-1602677_Supp_Data1.xlsx-2xNLS-Cas12a_Reads-Unnamed_1; NIHMS1602677-supplement-1602677_Supp_Data1.xlsx-1xNLS-Cas12a_Reads-Cell_Line; NIHMS1602677-supplement-1602677_Supp_Data1.xlsx-enCas12a_Reads-Cell_Line; NIHMS1602677-supplement-1602677_Supp_Data1.xlsx-Cas9_Reads-Cell_Line
Caption: Viability and drug resistance screens were conducted in duplicate (Figure 1c, Supplementary Table 2, **Supplementary Data 1**)

Genes (163): ADAM20, ADAM30, AIPL1, ALPI, APOF, ASZ1, AWAT1, AWAT2, BHLHE23, BUB3, C10orf53, CACNG3, CARS1, CATSPER4, CCDC83, CDX2, CELA3B, CIAO1, CLRN1, COPA, COPS5, COPS6, CYP11B1, DDX23, DEFB118, DEFB129, DONSON, DRD3, DRGX, DSG4, DUSP21, EEF2, EIF2S3, EIF3A, EIF3G, EIF6, ELP5, ESX1, FAM47A, FAM47C, FARSA, FARSB, FIGLA, FNDC7, FNTB, FSCB, GEMIN5, GFRAL, GINS2, GPN1, GPX6, GRM6, H2BW2, HSPA5, HSPA9, IAPP, IFNW1, IZUMO2, KIF2B, KLK9, KRTAP10-5, KRTAP17-1, LHX3, LUC7L3, LYZL1, LYZL2, MAGEB10, MEP1A, MIS18A, MRPL21, NEBL, NEUROD2, NFS1, NLRP8, NOP58, NOTO, OOSP2, OR10S1, OR11A1, OR12D2, OR3A2, OR4C11, OR51D1, OR5C1, OR5M10, OR5P2, OR7C2, OR7D4, OTP, PANX3, PASD1, PAX1, PBOV1, PCARE, PDCL2, PDX1, PGLYRP2, PIWIL3, PLA2G4E, POLR2D, POLR2I, POLR2L, PPAN, PRIM1, PRMT1, PRPF38B, PSMG3, PTF1A, RAX2, RFPL4B, RNASE8, RPE65, RPL18, RPL19, RPL23A, RPL3, RPL31, RPL7, RPL8, RPL9, RPLP0, RPP21, RPS11, RPS15A, RPS2, RPS27, RPS29, RPS4X, RPS9, RS1, SEMG2, SERPINA9, SLC2A2, SLC39A7, SLC6A7, SLC7A13, SNAPC2, SNRPB, SNRPD2, SNRPE, SNRPF, SPACA5, SPATA32, SRSF11, SSTR4, SSX3, TAS2R39, TEX13A, TGIF2LY, TMEM132D, TRIM67, TRPC5, TSPO2, U2AF1, UBL5, UROC1, VPS25, WFDC11, XAB2, XRN2, YRDC, ZIM3, ZNF804B
Column: NIHMS1602677-supplement-1602677_Supp_Data2.xlsx-encas12a_pam_tiling-Unnamed_6
Caption: tier 1, 2, or 3, as well as 10 randomly-selected inactive (no tier) PAMs (**Supplementary Data 2**)

Genes (47): ARID1A, ARID1B, BCL2L1, BCL2L2, BRCA1, HDAC1, HDAC2, KAT6A, KAT6B, KDM3A, KDM3B, MAP2K1, MAP2K2, MAPK1, MAPK3, MCL1, OR11A1, OR12D2, OR13A1, OR13H1, OR1G1, OR2C3, OR2H2, OR2M4, OR2V2, OR4D1, OR4F15, OR4F6, OR4K14, OR4K5, OR52I1, OR5K3, OR5K4, OR5W2, OR6B3, OR6C4, OR6C70, OR7C2, OR7G3, OR9A4, OR9K2, PARP1, PARP2, SMARCA2, SMARCA4, STAG1, STAG2
Column: NIHMS1602677-supplement-1602677_Supp_Data5.xlsx-Supplementary_Data_4_-_SynLet_R-Unnamed_3; NIHMS1602677-supplement-1602677_Supp_Data5.xlsx-Supplementary_Data_4_-_SynLet_R-Unnamed_4
Caption: and saw good correlation between replicates in both cell lines (Supplementary Figure 11a, b, **Supplementary Data 5**)

Paper: PMC7854777
